Gene lists read by software from the paper's tables and supplementary files (Rummagene). Names were converted to human gene symbols, whatever the organism studied; row order is not kept.

Genes (9): CD19, CD22, CD33, CD7, ERBB2, FOLH1, MUC1, ROBO1, TNFRSF17
Column: v1.xml-Table_2-Antigen_target

Paper: PMC8137521
